Paper: PMC9773783
Gene lists read by software from the paper's tables and supplementary files (Rummagene). Names were converted to human gene symbols, whatever the organism studied; row order is not kept.

Column: main.nxml--Unnamed_0
Caption: **Table 2**  Assessment of orthodontic emergencies and their management arising during the COVID-19 pandemic as reported by the patientS21NoS22S23S24S25S26S27S28S29
Genes (8): RPS28, RPS21, RPS24, RPS23, RPS26, RPS25, RPS29, RPS27
